Paper: PMC8556332 (part 1 of 2)
Source: Rummagene, which extracts columns of genes from supplementary tables. Genes are given as human symbols even where the study used another organism, and not in the table's order.

Column: 41398_2021_1681_MOESM2_ESM.xlsx-Suppl_Table_3-Supplementary_Table_3_Standardized_expression_levels_and_cluster_assignments_of_differentiation-associated_genes; 41398_2021_1681_MOESM2_ESM.xlsx-Suppl_Table_3-Unnamed_6
Caption: progressively downregulated over time, in the early progenitor stages and in differentiated cells (Fig. **1**)  Supplementary Tables
Genes (1915): A2ML1, A4GALT, AADAT, ABAT, ABCA10, ABCA12, ABCA4, ABCA8, ABCC4, ABCG2, ABCG4, ABLIM2, ABRACL, ABTB2, ABTB3, ACE, ACKR1, ACKR2, ACOT6, ACP3, ACP5, ACR, ACSL1, ACSL6, ACTC1, ACTL6B, ACTN3, ACVR2A, ADAM19, ADAMTS10, ADAMTS4, ADAMTSL1, ADAMTSL2, ADAMTSL4, ADARB1, ADARB2, ADCYAP1R1, ADD2, ADGRA1, ADGRB1, ADGRB3, ADGRD2, ADGRF5, ADGRG5, ADGRL2, ADGRL4, ADGRV1, ADISSP, ADORA2B, ADPRH, ADRA2A, ADRA2B, ADRA2C, ADSS1, AEBP2, AEN, AFAP1L1, AFF3, AGAP1, AGAP2, AGMAT, AGPAT2, AGT, AHNAK2, AKAP12, AKIRIN1, AKNAD1, AKR1C1, ALDH1L2, ALDH3B2, ALG3, ALX4, AMER2, AMER3, AMH, AMHR2, ANGPTL6, ANK1, ANK2, ANKRD13B, ANKRD24, ANKRD33B, ANKRD36C, ANKRD44, ANKRD55, ANKRD6, ANKRD65, ANKS1A, ANOS1, ANPEP, ANTXR2, ANXA1, ANXA2, ANXA4, ANXA5, ANXA8, ANXA8L1, AOX1, AP2S1, AP3B2, APBA1, APC, APC2, APH1B, APLP1, APOBEC3A, APOBEC3B, APOBEC3F, APOBEC3G, APOC1, APOL2, APOL3, APOL6, APRT, AQP1, ARAP3, ARC, ARFGEF3, ARHGAP22, ARHGAP25, ARHGAP27, ARHGAP31, ARHGAP33, ARHGAP40, ARHGEF10, ARHGEF35, ARHGEF5, ARID5B, ARK2C, ARPIN, ARPP21, ARSJ, ART3, ARVCF, ASB2, ASIC4, ASPG, ASPH, ASPHD1, ASS1, ASXL1, ATIC, ATOSB, ATP10A, ATP1A3, ATP1B3, ATP2A3, ATP6V1B1, ATP6V1C1, ATP8B4, AVPI1, B2M, B4GALT1, B4GALT4, BACE2, BACH2, BAIAP2L1, BAMBI, BARX2, BCAM, BCDIN3D, BCL3, BCL7A, BDKRB2, BEND3, BEST1, BHMT, BICC1, BICDL2, BID, BLVRA, BLVRB, BMI1, BMP1, BMP5, BMPER, BMPR2, BNIPL, BORCS7, BRSK2, BSN, BSPRY, BTBD17, BTBD9, C11orf42, C11orf52, C12orf60, C13orf46, C14orf132, C16orf54, C19orf33, C19orf81, C19orf84, C1QBP, C1QL1, C1QL4, C1orf116, C1orf210, C21orf140, C2CD4D, C2orf80, C3, C3orf52, C4A, C4B, C5orf46, C6orf132, C6orf141, C9, CA10, CABP7, CACNA1B, CACNA1C, CACNA1H, CACNA2D1, CACNA2D3, CACNA2D4, CACNB1, CACNG6, CADPS, CALHM1, CALML6, CALR, CAMK2B, CAMSAP3, CAPN11, CAPN13, CAPN2, CAPS2, CARMIL2, CARMIL3, CASP3, CASP4, CATIP, CAV1, CAV2, CAVIN2, CBFA2T3, CBLB, CBLC, CBLN1, CBR1, CBR3, CCDC102B, CCDC125, CCDC144A, CCDC177, CCDC184, CCDC198, CCDC38, CCDC60, CCDC68, CCDC80, CCDC86, CCDC92, CCDC92B, CCDC93, CCL28, CCM2L, CCN3, CCND3, CCNG1, CCNG2, CCNI2, CCNP, CCNYL1, CD109, CD19, CD200R1, CD226, CD34, CD38, CD40, CD44, CD47, CD55, CD59, CD63, CD68, CD9, CDA, CDC42EP4, CDC42EP5, CDC50B, CDCP1, CDH1, CDH12, CDH20, CDH22, CDH23, CDH3, CDH6, CDH9, CDHR2, CDHR4, CDK15, CDK18, CDK2AP1, CDK5R2, CDK7, CDON, CDX1, CEBPA, CEBPB, CEBPZOS, CELF3, CELF4, CELF5, CELF6, CELSR2, CELSR3, CEP19, CEP290, CES1, CFAP47, CFAP61, CFAP69, CFAP91, CFAP95, CFH, CFHR1, CFP, CGNL1, CH25H, CHAT, CHGB, CHMP3, CHMP4C, CHODL, CHRM2, CHRNA3, CHRNA4, CHRNB2, CHRNG, CHST1, CHST2, CHST4, CHST7, CILP, CILP2, CIRBP, CITED4, CKB, CKMT1B, CLCNKA, CLDN1, CLDN11, CLDN23, CLDN4, CLDN6, CLDN7, CLDN9, CLEC19A, CLIC2, CLIC6, CLIP4, CLTRN, CLU, CMA1, CMKLR1, CMKLR2, CMTM7, CNGA1, CNGB1, CNIH3, CNKSR1, CNRIP1, CNTN2, CNTN4, CNTNAP4, COBL, COL11A1, COL15A1, COL19A1, COL1A1, COL1A2, COL21A1, COL2A1, COL3A1, COL4A5, COL4A6, COL6A2, COL8A1, COL9A1, COL9A3, COMMD3, COMMD3-BMI1, COMMD7, COPS7A, CORO1A, CORO2B, COX6B2, COXFA4L2, COXFA4L3, CPA4, CPA5, CPEB2, CPEB3, CPNE4, CPNE7, CPNE9, CR1, CRABP1, CRABP2, CRACD, CRB1, CRB3, CREG1, CRHR1, CRIP2, CRIP3, CRMP1, CRTAP, CRYBG1, CRYGN, CRYZL1, CSDC2, CSGALNACT1, CSMD1, CSMD2, CSRNP3, CTBP2, CTF1, CTIF, CTNNA3, CTSB, CTSC, CTSL, CTSO, CTSZ, CTXND1, CXCL12, CXCL14, CXCL16, CYBA, CYCS, CYP1A1, CYP1B1, CYP26C1, CYP2F1, CYP2J2, CYP39A1, CYP4X1, CYSLTR2, DAB2, DACH1, DBX2, DCBLD2, DCHS1, DCLK3, DCN, DCST1, DCST2, DCT, DDC, DDHD2, DDIT4L, DDR1, DDR2, DDX25, DEF6, DEGS1, DENND1C, DENND6B, DIAPH2, DIRAS3, DISP3, DLL1, DLX4, DMGDH, DMRT3, DMTN, DNAH9, DNAI7, DNAJB6, DNASE1L1, DNASE1L2, DNASE2, DNER, DOC2A, DOC2B, DPF1, DPF3, DPP4, DPPA4, DPYS, DPYSL4, DPYSL5, DRAM1, DRC5, DRC9, DSC3, DSCAM, DSEL, DSG2, DSP, DTX1, DTX3L, DUSP16, DUSP2, DUSP26, DUSP8, DYNC2LI1, DYNLT3, EAF2, EBF1, EBF2, EBF4, EBI3, ECSCR, EEF1A2, EEF1AKMT4-ECE2, EFCAB7, EFCC1, EFHC1, EFNA1, EFNA5, EGLN1, EHBP1L1, EHF, EIF5A, EIF5AL1, ELAPOR1, ELAVL3, ELAVL4, ELFN2, ELL2, ELL3, ELMOD1, ELOVL1, ELOVL2, EMCN, EMILIN2, ENG, ENOPH1, ENOX1, ENPP1, ENTPD1, ENTPD2, EOGT, EPB41L5, EPCAM, EPDR1, EPHA3, EPHA8, EPHX2, EPHX3, EPM2AIP1, EPN3, EPOR, ERAP1, ERI2, ERICH2, ERMN, ERO1A, ERRFI1, ESPN, ESRP1, ESRP2, ETHE1, ETS1, ETS2, ETV1, EVA1A, EVI5L, EVL, EVPL, EXOSC5, F11R, F12, F2RL1, F2RL2, FABP3, FABP6, FAH, FAIM2, FAM120B, FAM124A, FAM135B, FAM167A, FAM181A, FAM20A, FAM20C, FAM222A, FAM89A, FAR2, FAS, FBLL1, FBRS, FBXL17, FBXO15, FBXO2, FBXO27, FBXO32, FBXW4, FCHO1, FERMT1, FERMT2, FEZF1, FGD3, FGF1, FGF14, FGF17, FGF19, FGF2, FGF23, FGF7, FGFBP3, FGFR3, FHDC1, FHL2, FIBIN, FILIP1L, FIMP1, FKBP7, FLAD1, FLI1, FLNC, FLRT1, FMN2, FMNL1, FMO1, FMOD, FOXA3, FOXD2, FOXD3, FOXD4L1, FOXD4L5, FOXF1, FOXL2NB, FRMPD3, FRY, FSCN2, FSIP1, FSTL5, FTH1, FTL, FUCA1, FUT1, FXYD1, FXYD5, FXYD7, FZD1, FZD5, GABPB2, GABRA5, GABRP, GABRR1, GAD1, GADD45G, GAL, GAL3ST4, GALNT16, GALNT17, GALNT5, GALNT6, GALNT7, GALNT8, GALNTL6, GALR1, GARIN1B, GAS6, GBP3, GBP4, GBX1, GCAT, GCK, GCNT1, GCSAM, GDAP1L1, GDF5, GDF6, GDF7, GDPD2, GFAP, GFRA2, GFY, GGT1, GGT5, GGTLC2, GIP, GIPC3, GJA3, GJB2, GJB3, GJB5, GLB1, GLB1L2, GLB1L3, GLI3, GLIPR1, GLP1R, GLT1D1, GLT8D2, GLTPD2, GMIP, GNA14, GNAO1, GNAZ, GNG3, GNGT1, GNL2, GOLGA6C, GOLGA6D, GOLGA7B, GOLGA8A, GOLGA8B, GOLT1A, GP1BB, GPC2, GPCPD1, GPD1L, GPM6A, GPNMB, GPR132, GPR160, GPR17, GPR176, GPR19, GPR39, GPR87, GPRASP1, GPRIN1, GPRIN2, GPRIN3, GRAMD1B, GRAMD1C, GRHL2, GRIA1, GRID1, GRID2, GRIK3, GRIK4, GRIN1, GRIN2D, GRIP1, GRK4, GRK5, GRM2, GRM4, GRM7, GSG1L, GUCY2D, H1-0, H2BC5, HAND2, HAPLN3, HAS3, HAUS4, HCFC2, HCK, HCN3, HEBP1, HECW1, HES6, HEY2, HEYL, HFM1, HGFAC, HGSNAT, HHEX, HIF1A, HIP1R, HIVEP3, HKDC1, HLA-DOA, HMGCLL1, HNRNPAB, HOGA1, HOXA1, HOXB4, HOXB7, HOXB9, HOXC6, HOXC8, HOXD8, HPD, HPGD, HPN, HPSE, HPSE2, HRH1, HRH2, HSD11B2, HSD17B2, HSD17B4, HSD17B8, HSPA12B, HSPA2, HSPB6, HSPB7, HSPE1, HSPE1-MOB4, HTR2C, HTR7, HVCN1, ICAM1, IFI16, IFI30, IFI35, IFIT5, IFITM1, IFITM2, IFITM3, IFT70B, IFT81, IGF2BP1, IGFBP4, IGFN1, IGSF21, IGSF9B, IL10RB, IL12RB2, IL15RA, IL17RC, IL17RE, IL18R1, IL1R1, IL1RAPL1, IL27RA, IL31RA, IL4R, IMPG2, INA, INAFM2, INO80C, INO80D, INPP1, INPP4B, INPP5D, INSC, INSM1, INSRR, INSYN2A, INSYN2B, INTS13, IP6K3, IQCE, IQCN, IQSEC1, IRF1, ISL1, ITGA2, ITGA6, ITGA8, ITGB1, ITGB4, ITGBL1, ITPR3, ITPRIPL2, JADE1, JAG1, JAKMIP2, JHY, JMJD1C, JUNB, JUP, KALRN, KAT6B, KCMF1, KCNA1, KCNA7, KCNB1, KCNC1, KCND3, KCNE3, KCNG3, KCNH3, KCNH8, KCNIP1, KCNJ16, KCNJ2, KCNK1, KCNK10, KCNK15, KCNK3, KCNK6, KCNN3, KCNQ2, KCNQ3, KCNV1, KCTD19, KCTD8, KDELR3, KDM6B, KIAA0408, KIAA1549, KIAA1549L, KIF17, KIF21B, KIF26B, KIF3C, KIF5A, KIF5C, KIFAP3, KIRREL2, KIRREL3, KLHDC1, KLHDC8A, KLHL14, KLHL31, KLHL34, KLHL35, KLK1, KLK13, KLK6, KLRC3, KLRG2, KLRK1, KREMEN2, KRT18, KRT19, KRT23, KRT7, KRT8, KRTAP5-1, KRTAP5-2, KSR2, KY, L1CAM, LAD1, LAMA4, LAMB4, LAMP2, LAMP3, LAMP5, LARGE2, LARP1, LARP7, LASP1, LAYN, LCA5, LCK, LCTL, LDB2, LDLRAP1, LGALS1, LGR5, LIMS2, LIN28A, LINC02798, LINGO1, LLGL2, LMOD1, LMTK1, LOC102723451, LOC728743, LONRF3, LOX, LOXL1, LPAR2, LPAR3, LPCAT1, LRATD2, LRCH2, LRFN4, LRFN5, LRIG1, LRP2, LRRC2, LRRC32, LRRC36, LRRC55, LRRC8E, LRRIQ1, LRRK1, LRRTM2, LSM12, LSP1, LSR, LTBP1, LTBP3, LTBR, LTV1, LUM, LURAP1L, LXN, LY6G5C, LY6G6C, LY75, LYAR, LYPD1, LYPD3, LYPD5, LYPD6B, LYSMD2, LZTS1, MAB21L2, MACC1, MADCAM1, MALL, MAMLD1, MAN1C1, MAN2A1, MANEAL, MAP1B, MAP1LC3C, MAP2, MAP2K1, MAP3K19, MAP3K21, MAP3K5, MAP4K1, MAP6, MAPK13, MAPK15, MAPK8IP2, MAPRE3, MAPT, MARCHF6, MARVELD2, MAST1, MATK, MATN2, MBNL1, MCF2L, MCOLN2, MCOLN3, MCTP2, MCU, MDGA2, MDN1, MED14, MEDAG, MEOX1, MERTK, MFGE8, MFSD1, MFSD2A, MGAT4C, MGAT5B, MGP, MGST1, MIA, MICB, MID2, MIEN1, MIMS2, MINAR2, MKX, MLC1, MLIP, MLKL, MMACHC, MME, MMP13, MMP25, MMRN2, MOCOS, MON1A, MORN5, MPV17L, MPZL2, MRPL16, MRPL18, MSC, MSTN, MSX1, MSX2, MT1E, MTA3, MTCL3, MTUS2, MUC3A, MUC5AC, MX2, MYH14, MYH15, MYH7, MYL7, MYLK, MYO16, MYO18B, MYO1A, MYO1C, MYO1E, MYOM2, MYOM3, MYOZ3, MYPN, MYT1, NAAA, NAALAD2, NAB2, NACAD, NACC1, NADK2, NAIP, NARS1, NBPF11, NBPF14, NBPF15, NBPF20, NBPF8, NBPF9, NCAM1, NCAN, NCBP2L, NCCRP1, NCEH1, NCOA6, NCR3LG1, NDNF, NDP, NDRG4, NECAB1, NEFM, NELL1, NEURL1, NEUROD2, NEUROG2, NFASC, NFIA, NFIB, NFKBIE, NFRKB, NHLH1, NHLH2, NHSL3, NIBAN1, NICN1, NID2, NIPAL1, NKAIN2, NKAIN3, NKAIN4, NKX1-2, NKX3-1, NLRC5, NLRP14, NMI, NMRK2, NMUR1, NNAT, NNMT, NOSTRIN, NOTCH1, NOTCH2NLA, NOVA1, NOVA2, NOXO1, NPAS1, NPC2, NPHS1, NPM2, NPPC, NPTX1, NPTX2, NPTXR, NR2F1, NRGN, NRIP1, NRN1, NRN1L, NRXN1, NRXN2, NRXN3, NSG1, NTM, NTN1, NTNG2, NTRK1, NTRK2, NTS, NUDT6, NUTM2D, OAS3, OAT, OGN, OLFM1, OLFML1, OLFML2A, OLFML2B, OLFML3, OLIG2, OR2A1, OR2A42, OR4F29, OSBPL10, OSCP1, OSGIN1, OTUD7A, P2RX3, P2RY2, P3R3URF-PIK3R3, P4HA3, P4HB, PACSIN3, PADI1, PADI3, PAK5, PALM3, PAMR1, PAPLN, PAPPA, PAPSS2, PAQR5, PAQR7, PARD6A, PARP14, PARP9, PARVA, PAX2, PAX5, PAX8, PBX1, PCBP1, PCDH10, PCDH11X, PCDH7, PCDH9, PCED1B, PCNX2, PCP4, PCP4L1, PCSK5, PCSK7, PCTP, PDCD1LG2, PDCD2L, PDE4D, PDE6G, PDE7B, PDGFC, PDGFRA, PDGFRL, PDIA2, PDK4, PDLIM1, PDZD4, PEAR1, PERM1, PERP, PGAP1, PGGHG, PHACTR3, PHETA2, PHEX, PHOX2A, PHOX2B, PHYHIPL, PIEZO1, PIGZ, PIK3C2B, PIK3C2G, PIK3R1, PIM2, PKHD1L1, PKLR, PKP3, PLA1A, PLA2G7, PLAAT3, PLAAT5, PLAGL1, PLAT, PLAU, PLAUR, PLCB4, PLCD4, PLCH2, PLCL1, PLCXD2, PLCXD3, PLD4, PLEKHA2, PLEKHA8, PLEKHF1, PLEKHN1, PLEKHO2, PLOD2, PLP1, PLPP1, PLPP2, PLPPR2, PLPPR3, PLTP, PLXNA4, PMAIP1, PMEPA1, PMP22, PNMA8B, PNOC, PNP, PNPLA4, PNPO, PODXL, PODXL2, POLR3K, POPDC1, POPDC3, POU2F3, POU3F3, POU3F4, POU5F1, POU5F1B, POU6F2, PPEF1, PPFIA2, PPFIA3, PPP1R14B, PPP1R1A, PPP1R1B, PPP1R1C, PPP1R3E, PRDM12, PRDM16, PRDM8, PRDX4, PRELID1, PRELP, PRICKLE3, PRKCD, PRKCG, PRKD1, PRKG1, PRNP, PROCR, PRODH, PRPH, PRPH2, PRR13, PRR16, PRR5-ARHGAP8, PRRG2, PRRG4, PRSS23, PRSS35, PRSS8, PSD2, PSMB8, PSMB9, PSME1, PSTPIP2, PTAFR, PTCHD4, PTGDR2, PTGER3, PTGFR, PTGR1, PTGR3, PTGS2, PTMA, PTPN6, PTPRN, PTPRN2, PTPRO, PTRH1, PUSL1, PVALEF, PWWP2A, PWWP3B, PXN, PYCARD, PYGB, PYGM, QPCT, QRICH2, R3HDM4, RAB19, RAB20, RAB27A, RAB27B, RAB31, RAB33A, RAB36, RAB37, RAB3A, RAB42, RAB6B, RABGAP1L, RAI1, RALYL, RAMP2, RAP1GAP2, RARA, RARG, RARRES1, RARRES2, RASD2, RASIP1, RASL11A, RASL11B, RASL12, RASSF3, RASSF9, RBBP8NL, RBM11, RBM47, RBP2, RBP7, RBPMS, RBPMS2, RCAN1, RCC2, RCN1, RCSD1, RDH12, RDM1, REC8, REEP1, REM2, RENBP, RET, REXO2, RFLNB, RFX8, RGL1, RGS10, RGS14, RGS22, RHBDF2, RHBDL3, RHOBTB3, RHOD, RHOG, RHOV, RIIAD1, RIMBP2, RIMS1, RIN2, RIPK3, RIPK4, RIPPLY3, RMI2, RNASET2, RNF103-CHMP3, RNF150, RNF157, ROBO2, ROBO3, ROPN1L, RPH3AL, RPL3L, RPS2, RPS6KA1, RPS6KL1, RRS1, RSPH4A, RSPO2, RSU1, RTBDN, RTL9, RUNDC3A, RUNX2, RUNX3, RUSC2, RYR1, S100A10, S100A14, S100A16, S100A4, S100A6, S1PR1, SACK1B, SACK1G, SACK1H, SAMD14, SAMD5, SAMD9L, SAMHD1, SAMSN1, SAP18, SATB1, SAXO2, SBK1, SBK3, SBSPON, SCAND3, SCARA3, SCD5, SCEL, SCML4, SCN2B, SCN3A, SCN3B, SCN4A, SCN9A, SCNN1A, SCNN1G, SCO1, SDC1, SDC4, SDHB, SDHD, SEC14L2, SEC14L4, SEC24D, SEL1L3, SEMA4A, SEMA5B, SEMA6C, SENP7, SEPTIN4, SEPTIN5, SERPINA11, SERPINA3, SERPINB1, SERPINB9, SERPINF1, SET, SETBP1, SETD7, SEZ6L, SFN, SFRP1, SGCD, SGMS1, SGPP2, SH2B2, SH2B3, SH2D3A, SH2D3C, SH2D4A, SH2D4B, SH3BP1, SH3RF2, SH3TC1, SHANK1, SHC1, SHFL, SHISA7, SHISA9, SHISAL2A, SIAH3, SIGIRR, SINHCAF, SIRT1, SKAP2, SKIDA1, SLC10A3, SLC12A5, SLC12A8, SLC13A3, SLC15A1, SLC16A1, SLC16A10, SLC16A12, SLC16A4, SLC16A6, SLC17A6, SLC1A3, SLC1A4, SLC1A6, SLC22A31, SLC22A7, SLC24A2, SLC25A26, SLC25A38, SLC25A39, SLC26A7, SLC29A1, SLC29A4, SLC2A10, SLC2A14, SLC2A3, SLC2A4, SLC2A6, SLC30A2, SLC30A3, SLC35F2, SLC35F3, SLC38A5, SLC39A14, SLC39A5, SLC40A1, SLC43A1, SLC44A5, SLC4A10, SLC4A11, SLC4A3, SLC52A1, SLC5A7, SLC5A9, SLC66A3, SLC6A1, SLC7A8, SLC8A2, SLCO1A2, SLCO5A1, SLFN11, SLFN5, SLIT1, SMARCD3, SMIM10, SMOC2, SMPD3, SMPDL3A, SMTNL1, SMUG1, SNAP25, SNAP91, SNED1, SNTG2, SNX22, SNX29, SOBP, SOCS1, SOD3, SORCS3, SOSTDC1, SOX4, SP110, SP140L, SPAG6, SPARCL1, SPATA17, SPINK1, SPINT2, SPNS2, SPR, SQOR, SQSTM1, SRCIN1, SRGAP3, SRPX2, SRRM3, SRRM4, SRXN1, ST14, ST18, ST6GALNAC2, ST8SIA1, ST8SIA5, STAC2, STAP2, STARD10, STAT4, STC1, STEAP3, STK17A, STMN2, STMN3, STOM, STOX2, STX1B, STX6, STXBP1, STXBP5L, SULF1, SULT1C2, SULT1E1, SULT2B1, SUSD3, SUSD5, SV2C, SVEP1, SVIL, SVOP, SYBU, SYN1, SYNE4, SYNGR2, SYNGR3, SYNJ1, SYNJ2, SYNPO2, SYP, SYT11, SYT13, SYT3, SYT5, SYT6, SYTL3, SYTL4, TAC1, TAC4, TACR1, TACSTD2, TAGLN3, TALDO1, TANC2, TAP1, TAP2, TAPBP, TAS1R3, TBC1D19, TBC1D8B, TBX15, TBX18, TBX2, TBX5, TCIRG1, TCN2, TDRD12, TDRKH, TECTA, TENM1, TERT, TES, TESMIN, TET2, TET3, TFAP2B, TFAP2C, TFAP2E, TFPI2, TG, TGFA, TGFB1I1, TGFB2, TGFBR2, TGIF1, TGM2, TH, THBD, THBS1, THBS2, THEM5, THEMIS2, THOC6, THRB, THSD1, THSD4, THSD7A, TICAM2, TIMP1, TINAGL1, TKT, TKTL1, TLCD1, TLDC2, TLE2, TLL2, TLR3, TLR4, TMC3, TMCC3, TMCO4, TMEFF1, TMEM100, TMEM117, TMEM130, TMEM132D, TMEM145, TMEM151A, TMEM151B, TMEM154, TMEM158, TMEM178B, TMEM179, TMEM191C, TMEM196, TMEM198, TMEM213, TMEM26, TMEM35A, TMEM40, TMEM51, TMEM52, TMEM54, TMEM59L, TMEM63C, TMEM64, TMEM92, TMX4, TNFAIP6, TNFAIP8, TNFRSF11A, TNFRSF1A, TNFRSF1B, TNFRSF9, TNFSF11, TNFSF12, TNFSF4, TNK1, TNMD, TNNC1, TNNC2, TNNI3, TNNT1, TNPO3, TNRC18, TOMM34, TOMM40, TOP1MT, TOR4A, TOX2, TOX3, TP63, TP73, TPBGL, TPD52, TPMT, TPO, TPPP, TPPP3, TRAM1, TRAM2, TRERF1, TRH, TRIL, TRIM14, TRIM47, TRIM55, TRIM6-TRIM34, TRIM67, TRPC3, TSHZ2, TSLIG3A, TSLP, TSPAN1, TSPAN11, TSPAN13, TSPAN5, TSPOAP1, TSPYL2, TSPYL4, TSPYL5, TSSK2, TSTD1, TTBK1, TTC39A, TTC9B, TTLL10, TTLL11, TTPA, TTYH1, TUBA1A, TUBA4A, TUBB3, TULP2, TUNAR, TYRO3, UAP1L1, UBE2QL1, UBXN10, UCP2, UCP3, UNC5A, UNC5CL, UNC79, UNG, UPK1A, UPK3B, USH1G, USP44, USP49, USP9X, VAMP8, VAT1L, VAV3, VCAM1, VCL, VGLL3, VIPR2, VIT, VSIG10, VSIG10L2, VSTM2L, VSX2, VTCN1, VWA1, VWA3B, VWF, WARS1, WDR12, WDR47, WDR93, WFDC2, WFIKKN2, WIPI1, WNT11, WNT2B, WNT7A, WNT7B, WSB1, WSCD2, WT1, XKR7, YBX2, YBX3, ZAR1, ZBBX, ZBTB20, ZCCHC24, ZDHHC11B, ZFP36, ZFP42, ZFPM2, ZIC4, ZMAT4, ZMIZ1, ZMYND10, ZNF134, ZNF214, ZNF324, ZNF37A, ZNF385D, ZNF396, ZNF428, ZNF441, ZNF446, ZNF462, ZNF487, ZNF519, ZNF521, ZNF536, ZNF589, ZNF599, ZNF613, ZNF616, ZNF738, ZNF740, ZNF750, ZNF763, ZNF770, ZNF774, ZNF804A, ZNF850, ZNF860, ZNF891, ZNF93, ZSWIM5, ZSWIM6

Column: 41398_2021_1681_MOESM2_ESM.xlsx-Suppl_Table_3-Unnamed_9
Caption: progressively downregulated over time, in the early progenitor stages and in differentiated cells (Fig. **1**)  Supplementary Tables
Genes (1909): A2ML1, A4GALT, AADAT, ABAT, ABCA10, ABCA12, ABCA4, ABCA8, ABCC4, ABCG2, ABCG4, ABLIM2, ABRACL, ABTB2, ABTB3, ACE, ACKR1, ACKR2, ACOT6, ACP3, ACP5, ACR, ACSL1, ACTC1, ACTL6B, ACTN3, ACVR2A, ADAM19, ADAMTS10, ADAMTS4, ADAMTSL1, ADAMTSL2, ADAMTSL4, ADARB1, ADARB2, ADCYAP1R1, ADD2, ADGRA1, ADGRB1, ADGRB3, ADGRD2, ADGRF5, ADGRG5, ADGRL2, ADGRL4, ADGRV1, ADISSP, ADORA2B, ADPRH, ADRA2A, ADRA2B, ADRA2C, ADSS1, AEBP2, AEN, AFAP1L1, AFF3, AGAP1, AGAP2, AGMAT, AGPAT2, AGT, AHNAK2, AKAP12, AKIRIN1, AKNAD1, AKR1C1, ALDH1L2, ALDH3B2, ALG3, ALX4, AMER2, AMER3, AMH, AMHR2, ANGPTL6, ANK1, ANK2, ANKRD13B, ANKRD24, ANKRD33B, ANKRD36C, ANKRD44, ANKRD55, ANKRD6, ANKRD65, ANKS1A, ANOS1, ANPEP, ANTXR2, ANXA1, ANXA2, ANXA4, ANXA5, ANXA8, ANXA8L1, AOX1, AP2S1, AP3B2, APBA1, APC, APC2, APH1B, APLP1, APOBEC3A, APOBEC3B, APOBEC3F, APOBEC3G, APOC1, APOL2, APOL3, APOL6, APRT, AQP1, ARAP3, ARC, ARFGEF3, ARHGAP22, ARHGAP25, ARHGAP27, ARHGAP31, ARHGAP33, ARHGAP40, ARHGEF10, ARHGEF35, ARHGEF5, ARID5B, ARK2C, ARPIN, ARPP21, ARSJ, ART3, ARVCF, ASB2, ASIC4, ASPG, ASPH, ASPHD1, ASS1, ASXL1, ATIC, ATOSB, ATP10A, ATP1A3, ATP1B3, ATP2A3, ATP6V1B1, ATP6V1C1, ATP8B4, AVPI1, B2M, B4GALT1, B4GALT4, BACE2, BACH2, BAIAP2L1, BAMBI, BARX2, BCAM, BCDIN3D, BCL3, BCL7A, BDKRB2, BEND3, BEST1, BHMT, BICC1, BICDL2, BID, BLVRA, BLVRB, BMI1, BMP1, BMP5, BMPER, BMPR2, BNIPL, BORCS7, BRSK2, BSN, BSPRY, BTBD17, BTBD9, C11orf42, C11orf52, C12orf60, C13orf46, C14orf132, C16orf54, C19orf33, C19orf81, C19orf84, C1QBP, C1QL1, C1QL4, C1orf116, C1orf210, C21orf140, C2CD4D, C2orf80, C3, C3orf52, C4A, C4B, C5orf46, C6orf132, C6orf141, C9, CA10, CABP7, CACNA1B, CACNA1C, CACNA1H, CACNA2D1, CACNA2D3, CACNA2D4, CACNB1, CACNG6, CADPS, CALHM1, CALML6, CALR, CAMK2B, CAMSAP3, CAPN11, CAPN13, CAPN2, CAPS2, CARMIL2, CARMIL3, CASP3, CASP4, CATIP, CAV1, CAV2, CAVIN2, CBFA2T3, CBLB, CBLC, CBLN1, CBR1, CBR3, CCDC102B, CCDC125, CCDC144A, CCDC177, CCDC184, CCDC198, CCDC38, CCDC60, CCDC68, CCDC80, CCDC86, CCDC92, CCDC93, CCL28, CCM2L, CCN3, CCND3, CCNG1, CCNG2, CCNI2, CCNP, CCNYL1, CD109, CD19, CD200R1, CD226, CD34, CD38, CD40, CD44, CD47, CD55, CD59, CD63, CD68, CD9, CDA, CDC42EP4, CDC42EP5, CDC50B, CDCP1, CDH1, CDH12, CDH20, CDH22, CDH23, CDH3, CDH6, CDH9, CDHR2, CDHR4, CDK15, CDK18, CDK2AP1, CDK5R2, CDK7, CDON, CDX1, CEBPA, CEBPB, CEBPZOS, CELF3, CELF4, CELF5, CELF6, CELSR2, CELSR3, CEP19, CEP290, CES1, CFAP47, CFAP61, CFAP69, CFAP91, CFAP95, CFH, CFHR1, CFP, CGNL1, CH25H, CHAT, CHGB, CHMP3, CHMP4C, CHN2, CHODL, CHRM2, CHRNA3, CHRNA4, CHRNB2, CHRNG, CHST1, CHST2, CHST4, CHST7, CILP, CILP2, CIRBP, CITED4, CKB, CKMT1B, CLCNKA, CLDN1, CLDN11, CLDN23, CLDN4, CLDN6, CLDN7, CLDN9, CLEC19A, CLIC2, CLIC6, CLIP4, CLTRN, CLU, CMA1, CMKLR1, CMKLR2, CMTM7, CNGA1, CNGB1, CNIH3, CNKSR1, CNRIP1, CNTN2, CNTN4, CNTNAP4, COBL, COL11A1, COL15A1, COL19A1, COL1A1, COL1A2, COL21A1, COL2A1, COL3A1, COL4A5, COL4A6, COL6A2, COL8A1, COL9A1, COL9A3, COMMD3, COMMD3-BMI1, COMMD7, COPS7A, CORO1A, CORO2B, COX6B2, COXFA4L2, COXFA4L3, CPA4, CPA5, CPEB2, CPEB3, CPNE4, CPNE7, CPNE9, CR1, CRABP1, CRABP2, CRACD, CRB1, CRB3, CREG1, CRHR1, CRIP2, CRIP3, CRMP1, CRTAP, CRYBG1, CRYGN, CRYZL1, CSDC2, CSGALNACT1, CSMD1, CSMD2, CSRNP3, CTAGE4, CTBP2, CTF1, CTIF, CTNNA3, CTSB, CTSC, CTSL, CTSO, CTSZ, CTXND1, CXCL12, CXCL14, CXCL16, CYBA, CYCS, CYP1A1, CYP1B1, CYP26C1, CYP2F1, CYP2J2, CYP39A1, CYP4X1, CYSLTR2, DAB2, DACH1, DBX2, DCBLD2, DCHS1, DCLK3, DCN, DCST1, DCST2, DCT, DDC, DDHD2, DDIT4L, DDR1, DDR2, DDX25, DEF6, DEGS1, DENND1C, DENND6B, DIAPH2, DIRAS3, DISP3, DLL1, DLX4, DMGDH, DMRT3, DMTN, DNAH9, DNAI7, DNAJB6, DNASE1L1, DNASE1L2, DNASE2, DNER, DOC2A, DOC2B, DPF1, DPF3, DPP4, DPPA4, DPYS, DPYSL4, DPYSL5, DRAM1, DRC5, DRC9, DSC3, DSCAM, DSEL, DSG2, DSP, DTX1, DTX3L, DUSP16, DUSP2, DUSP26, DUSP8, DYNC2LI1, DYNLT3, EAF2, EBF1, EBF2, EBF4, EBI3, ECE2, ECSCR, EEF1A2, EFCAB7, EFCC1, EFHC1, EFNA1, EFNA5, EGLN1, EHBP1L1, EHF, EIF5A, EIF5AL1, ELAPOR1, ELAVL3, ELAVL4, ELFN2, ELL2, ELL3, ELMOD1, ELOVL1, ELOVL2, EMCN, EMILIN2, ENG, ENOPH1, ENOX1, ENPP1, ENTPD1, ENTPD2, EOGT, EPB41L5, EPCAM, EPDR1, EPHA3, EPHA8, EPHX2, EPHX3, EPM2AIP1, EPN3, EPOR, ERAP1, ERI2, ERICH2, ERMN, ERO1A, ERRFI1, ESPN, ESRP1, ESRP2, ETHE1, ETS1, ETS2, ETV1, EVA1A, EVI5L, EVL, EVPL, EXOSC5, F11R, F12, F2RL1, F2RL2, FABP3, FABP6, FAH, FAIM2, FAM120B, FAM124A, FAM135B, FAM167A, FAM181A, FAM20A, FAM20C, FAM222A, FAM89A, FAR2, FAS, FBLL1, FBRS, FBXL17, FBXO15, FBXO2, FBXO32, FBXW4, FCHO1, FERMT1, FERMT2, FEZF1, FGD3, FGF1, FGF14, FGF17, FGF19, FGF2, FGF23, FGF7, FGFBP3, FGFR3, FHDC1, FHL2, FIBIN, FILIP1L, FIMP1, FKBP7, FLAD1, FLI1, FLNC, FLRT1, FMN2, FMNL1, FMO1, FMOD, FOXA3, FOXD2, FOXD3, FOXD4L1, FOXD4L5, FOXF1, FOXL2NB, FRMPD3, FRY, FSCN2, FSIP1, FSTL5, FTH1, FTL, FUCA1, FUT1, FXYD1, FXYD5, FXYD7, FZD1, FZD5, GABPB2, GABRA5, GABRP, GABRR1, GAD1, GADD45G, GAL, GAL3ST4, GALNT16, GALNT17, GALNT5, GALNT6, GALNT7, GALNT8, GALNTL6, GALR1, GARIN1B, GAS6, GBP3, GBP4, GBX1, GCAT, GCK, GCNT1, GCSAM, GDAP1L1, GDF5, GDF6, GDF7, GDPD2, GFAP, GFRA2, GFY, GGT1, GGT5, GGTLC2, GIP, GIPC3, GJA3, GJB2, GJB3, GJB5, GLB1, GLB1L2, GLB1L3, GLI3, GLIPR1, GLP1R, GLT1D1, GLT8D2, GLTPD2, GMIP, GNA14, GNAO1, GNAZ, GNG3, GNGT1, GNL2, GOLGA6C, GOLGA6D, GOLGA7B, GOLGA8A, GOLGA8B, GOLT1A, GP1BB, GPC2, GPCPD1, GPD1L, GPM6A, GPNMB, GPR132, GPR160, GPR17, GPR176, GPR19, GPR39, GPR87, GPRASP1, GPRIN1, GPRIN2, GPRIN3, GRAMD1B, GRAMD1C, GRHL2, GRIA1, GRID1, GRID2, GRIK3, GRIK4, GRIN1, GRIN2D, GRIP1, GRK4, GRK5, GRM2, GRM4, GRM7, GSG1L, GUCY2D, H1-0, H2BC5, HAND2, HAPLN3, HAS3, HAUS4, HCFC2, HCK, HCN3, HEBP1, HECW1, HES6, HEY2, HEYL, HFM1, HGFAC, HGSNAT, HHEX, HIF1A, HIP1R, HIVEP3, HKDC1, HLA-DOA, HMGCLL1, HNRNPAB, HOGA1, HOXA1, HOXB4, HOXB7, HOXB9, HOXC6, HOXC8, HOXD8, HPD, HPGD, HPN, HPSE, HPSE2, HRH1, HRH2, HSD11B2, HSD17B2, HSD17B4, HSD17B8, HSPA12B, HSPA2, HSPB6, HSPB7, HSPE1, HSPE1-MOB4, HTR2C, HTR7, HVCN1, ICAM1, IFI16, IFI30, IFI35, IFIT5, IFITM1, IFITM2, IFITM3, IFT81, IGF2BP1, IGFBP4, IGFN1, IGSF21, IGSF9B, IL10RB, IL12RB2, IL15RA, IL17RC, IL17RE, IL18R1, IL1R1, IL1RAPL1, IL27RA, IL31RA, IL4R, IMPG2, INA, INAFM2, INO80C, INO80D, INPP1, INPP4B, INPP5D, INSC, INSM1, INSRR, INSYN2A, INSYN2B, INTS13, IP6K3, IQCE, IQCN, IQSEC1, IRF1, ISL1, ITGA2, ITGA6, ITGA8, ITGB1, ITGB4, ITGBL1, ITPR3, ITPRIPL2, JADE1, JAG1, JAKMIP2, JHY, JMJD1C, JUNB, JUP, KALRN, KAT6B, KCMF1, KCNA1, KCNA7, KCNB1, KCNC1, KCND3, KCNE3, KCNG3, KCNH3, KCNH8, KCNIP1, KCNJ16, KCNJ2, KCNK1, KCNK10, KCNK15, KCNK3, KCNK6, KCNN3, KCNQ2, KCNQ3, KCNV1, KCTD19, KCTD8, KDELR3, KDM6B, KIAA0408, KIAA1549, KIAA1549L, KIF17, KIF21B, KIF26B, KIF3C, KIF5A, KIF5C, KIFAP3, KIRREL2, KIRREL3, KLHDC1, KLHDC8A, KLHL14, KLHL31, KLHL34, KLHL35, KLK1, KLK13, KLK6, KLRC3, KLRC4-KLRK1, KLRG2, KLRK1, KREMEN2, KRT18, KRT19, KRT23, KRT7, KRT8, KRTAP5-1, KRTAP5-2, KSR2, KY, L1CAM, LAD1, LAMA4, LAMB4, LAMP2, LAMP3, LAMP5, LARGE2, LARP1, LARP7, LASP1, LAYN, LCA5, LCK, LCTL, LDB2, LDLRAP1, LGALS1, LGR5, LIMS2, LIN28A, LINGO1, LLGL2, LMOD1, LMTK1, LOC102723451, LOC102724197, LONRF3, LOX, LOXL1, LPAR2, LPAR3, LPCAT1, LRATD2, LRCH2, LRFN4, LRFN5, LRIG1, LRP2, LRRC2, LRRC32, LRRC36, LRRC55, LRRC8E, LRRIQ1, LRRK1, LRRTM2, LSM12, LSP1, LSR, LTBP1, LTBP3, LTV1, LUM, LURAP1L, LXN, LY6G5C, LY6G6C, LY75, LYAR, LYPD1, LYPD3, LYPD5, LYPD6B, LYSMD2, LZTS1, MAB21L2, MACC1, MADCAM1, MALL, MAMLD1, MAN1C1, MAN2A1, MANEAL, MAP1B, MAP1LC3C, MAP2, MAP2K1, MAP3K19, MAP3K21, MAP3K5, MAP4K1, MAP6, MAPK13, MAPK15, MAPK8IP2, MAPRE3, MAPT, MARCHF6, MARVELD2, MAST1, MATK, MATN2, MBNL1, MCF2L, MCOLN2, MCOLN3, MCTP2, MCU, MDGA2, MDN1, MED14, MEDAG, MEOX1, MERTK, MFGE8, MFSD1, MFSD2A, MGAT4C, MGAT5B, MGP, MGST1, MIA, MICB, MICOS10-NBL1, MID2, MIEN1, MIMS2, MINAR2, MKX, MLC1, MLIP, MLKL, MMACHC, MME, MMP13, MMP25, MMRN2, MOCOS, MON1A, MORN5, MPV17L, MPZL2, MRPL16, MRPL18, MSANTD3-TMEFF1, MSC, MSTN, MSX1, MSX2, MT1E, MTA3, MTCL3, MTUS2, MUC3A, MUC5AC, MX2, MYH14, MYH15, MYH7, MYL7, MYLK, MYO16, MYO18B, MYO1A, MYO1C, MYO1E, MYOM2, MYOM3, MYOZ3, MYPN, MYT1, NAAA, NAALAD2, NAB2, NACAD, NACC1, NADK2, NAIP, NARS1, NBL1, NBPF11, NBPF14, NBPF15, NBPF20, NBPF8, NBPF9, NCAM1, NCAN, NCBP2L, NCCRP1, NCEH1, NCOA6, NCR3LG1, NDNF, NDP, NDRG4, NECAB1, NEFM, NELL1, NEURL1, NEUROD2, NEUROG2, NFASC, NFIA, NFIB, NFKBIE, NFRKB, NHLH1, NHLH2, NHSL3, NIBAN1, NICN1, NID2, NIPAL1, NKAIN2, NKAIN3, NKAIN4, NKX1-2, NKX3-1, NLRC5, NLRP14, NMI, NMRK2, NMUR1, NNAT, NNMT, NOMO2, NOSTRIN, NOTCH1, NOTCH2NLA, NOVA1, NOVA2, NOXO1, NPAS1, NPC2, NPHS1, NPM2, NPPC, NPTX1, NPTX2, NPTXR, NR2F1, NRGN, NRIP1, NRN1, NRN1L, NRXN1, NRXN2, NRXN3, NSG1, NTM, NTN1, NTNG2, NTRK1, NTRK2, NTS, NUDT6, NUTM2D, OAS3, OAT, OGN, OLFM1, OLFML1, OLFML2A, OLFML2B, OLFML3, OLIG2, OR2A1, OR2A42, OR4F29, OSBPL10, OSCP1, OSGIN1, OTUD7A, P2RX3, P2RY2, P4HA3, P4HB, PACSIN3, PADI1, PADI3, PAK5, PAK6, PALM3, PAMR1, PAPLN, PAPPA, PAPSS2, PAQR5, PAQR7, PARD6A, PARP14, PARP9, PARVA, PAX2, PAX5, PAX8, PBX1, PCBP1, PCDH10, PCDH11X, PCDH7, PCDH9, PCED1B, PCNX2, PCP4, PCP4L1, PCSK5, PCSK7, PCTP, PDCD1LG2, PDCD2L, PDE4D, PDE7B, PDGFC, PDGFRA, PDGFRL, PDIA2, PDK4, PDLIM1, PDZD4, PEAR1, PERM1, PERP, PGAP1, PGGHG, PHACTR3, PHETA2, PHEX, PHOX2A, PHOX2B, PHYHIPL, PIEZO1, PIGZ, PIK3C2B, PIK3C2G, PIK3R1, PIM2, PKHD1L1, PKLR, PKP3, PLA1A, PLA2G7, PLAAT3, PLAAT5, PLAGL1, PLAT, PLAU, PLAUR, PLCB4, PLCD4, PLCH2, PLCL1, PLCXD2, PLCXD3, PLD4, PLEKHA2, PLEKHA8, PLEKHF1, PLEKHN1, PLEKHO2, PLOD2, PLP1, PLPP1, PLPP2, PLPPR2, PLPPR3, PLTP, PLXNA4, PMAIP1, PMEPA1, PMP22, PNMA8B, PNOC, PNP, PNPLA4, PNPO, PODXL, PODXL2, POLR3K, POPDC1, POPDC3, POU2F3, POU3F3, POU3F4, POU5F1, POU5F1B, POU6F2, PPEF1, PPFIA2, PPFIA3, PPP1R14B, PPP1R1A, PPP1R1B, PPP1R1C, PPP1R3E, PRDM12, PRDM16, PRDM8, PRDX4, PRELID1, PRELP, PRICKLE3, PRKCD, PRKCG, PRKD1, PRKG1, PRNP, PROCR, PRODH, PRPH, PRPH2, PRR13, PRR16, PRR5-ARHGAP8, PRRG2, PRRG4, PRSS23, PRSS35, PRSS8, PSD2, PSMB8, PSMB9, PSME1, PSTPIP2, PTAFR, PTCHD4, PTGDR2, PTGER3, PTGFR, PTGR1, PTGR3, PTGS2, PTMA, PTPN6, PTPRN, PTPRN2, PTPRO, PTRH1, PUSL1, PVALEF, PWWP2A, PWWP3B, PXN, PYCARD, PYGB, PYGM, QPCT, QRICH2, R3HDM4, RAB19, RAB20, RAB27A, RAB27B, RAB31, RAB33A, RAB36, RAB37, RAB3A, RAB42, RAB6B, RABGAP1L, RAI1, RALYL, RAMP2, RAP1GAP2, RARA, RARG, RARRES1, RARRES2, RASD2, RASIP1, RASL11A, RASL11B, RASL12, RASSF3, RASSF9, RBBP8NL, RBM11, RBM47, RBP2, RBP7, RBPMS, RBPMS2, RCAN1, RCC2, RCN1, RCSD1, RDH12, RDM1, REC8, REEP1, REM2, RENBP, RET, REXO2, RFLNB, RFX8, RGL1, RGS10, RGS14, RGS22, RHBDF2, RHBDL3, RHOBTB3, RHOD, RHOG, RHOV, RIIAD1, RIMBP2, RIMS1, RIN2, RIPK3, RIPK4, RIPPLY3, RMI2, RNASET2, RNF103-CHMP3, RNF150, RNF157, ROBO2, ROBO3, ROPN1L, RPH3AL, RPL3L, RPS2, RPS6KA1, RPS6KL1, RRS1, RSPH4A, RSPO2, RSU1, RTBDN, RTL9, RUNDC3A, RUNX2, RUNX3, RUSC2, RYR1, S100A10, S100A14, S100A16, S100A4, S100A6, S1PR1, SACK1B, SACK1G, SACK1H, SAMD14, SAMD5, SAMD9L, SAMHD1, SAMSN1, SAP18, SATB1, SAXO2, SBK1, SBK3, SBSPON, SCAND3, SCARA3, SCD5, SCEL, SCML4, SCN2B, SCN3A, SCN3B, SCN4A, SCN9A, SCNN1A, SCNN1G, SCO1, SDC1, SDC4, SDHB, SDHD, SEC14L2, SEC14L4, SEC24D, SEL1L3, SEMA4A, SEMA5B, SEMA6C, SENP7, SERPINA11, SERPINA3, SERPINB1, SERPINB9, SERPINF1, SET, SETBP1, SETD7, SEZ6L, SFN, SFRP1, SGCD, SGMS1, SGPP2, SH2B2, SH2B3, SH2D3A, SH2D3C, SH2D4A, SH2D4B, SH3BP1, SH3RF2, SH3TC1, SHANK1, SHC1, SHFL, SHISA7, SHISA9, SHISAL2A, SIAH3, SIGIRR, SINHCAF, SIRT1, SKAP2, SKIDA1, SLC10A3, SLC12A5, SLC12A8, SLC13A3, SLC15A1, SLC16A1, SLC16A10, SLC16A12, SLC16A4, SLC16A6, SLC17A6, SLC1A3, SLC1A4, SLC1A6, SLC22A31, SLC22A7, SLC24A2, SLC25A26, SLC25A38, SLC25A39, SLC26A7, SLC29A1, SLC29A4, SLC2A10, SLC2A14, SLC2A3, SLC2A4, SLC2A6, SLC30A2, SLC30A3, SLC35F2, SLC35F3, SLC38A5, SLC39A14, SLC39A5, SLC40A1, SLC43A1, SLC44A5, SLC4A10, SLC4A11, SLC4A3, SLC52A1, SLC5A7, SLC5A9, SLC66A3, SLC6A1, SLC7A8, SLC8A2, SLCO1A2, SLCO5A1, SLFN11, SLFN5, SLIT1, SMARCD3, SMIM10, SMOC2, SMPD3, SMPDL3A, SMTNL1, SMUG1, SNAP25, SNAP91, SNED1, SNTG2, SNX22, SNX29, SOBP, SOCS1, SOD3, SORCS3, SOSTDC1, SOX4, SP110, SP140L, SPAG6, SPARCL1, SPATA17, SPINK1, SPINT2, SPR, SQOR, SQSTM1, SRCIN1, SRGAP3, SRPX2, SRRM3, SRRM4, SRXN1, ST14, ST18, ST6GALNAC2, ST8SIA1, ST8SIA5, STAC2, STAP2, STARD10, STAT4, STC1, STEAP3, STK17A, STMN2, STMN3, STOM, STOX2, STX1B, STX6, STXBP1, STXBP5L, SULF1, SULT1C2, SULT1E1, SULT2B1, SUSD3, SUSD5, SV2C, SVEP1, SVIL, SVOP, SYBU, SYN1, SYNE4, SYNGR2, SYNGR3, SYNJ1, SYNJ2, SYNPO2, SYP, SYT11, SYT13, SYT3, SYT5, SYT6, SYTL3, SYTL4, TAC1, TAC4, TACR1, TACSTD2, TAGLN3, TALDO1, TANC2, TAP1, TAP2, TAPBP, TAS1R3, TBC1D19, TBC1D8B, TBX15, TBX18, TBX2, TBX5, TCIRG1, TCN2, TDRKH, TECTA, TENM1, TERT, TES, TESMIN, TET2, TET3, TFAP2B, TFAP2C, TFAP2E, TFPI2, TG, TGFA, TGFB1I1, TGFB2, TGFBR2, TGIF1, TGM2, TH, THBD, THBS1, THBS2, THEM5, THEMIS2, THOC6, THRB, THSD1, THSD4, THSD7A, TICAM2, TIMP1, TINAGL1, TKT, TKTL1, TLCD1, TLDC2, TLE2, TLL2, TLR3, TLR4, TMC3, TMCC3, TMCO4, TMEFF1, TMEM100, TMEM117, TMEM130, TMEM132D, TMEM145, TMEM151A, TMEM151B, TMEM154, TMEM158, TMEM178B, TMEM179, TMEM191C, TMEM196, TMEM198, TMEM213, TMEM26, TMEM35A, TMEM40, TMEM51, TMEM52, TMEM54, TMEM63C, TMEM64, TMEM92, TMX4, TNFAIP6, TNFAIP8, TNFRSF11A, TNFRSF1A, TNFRSF1B, TNFRSF9, TNFSF11, TNFSF12, TNFSF4, TNK1, TNMD, TNNC1, TNNC2, TNNI3, TNNT1, TNPO3, TNRC18, TOMM34, TOMM40, TOP1MT, TOR4A, TOX2, TOX3, TP63, TP73, TPBGL, TPD52, TPMT, TPO, TPPP, TPPP3, TRAM1, TRAM2, TRERF1, TRH, TRIL, TRIM14, TRIM55, TRIM6-TRIM34, TRIM67, TRPC3, TSHZ2, TSLIG3A, TSLP, TSPAN1, TSPAN11, TSPAN13, TSPAN5, TSPOAP1, TSPYL2, TSPYL4, TSPYL5, TSSK2, TSTD1, TTBK1, TTC39A, TTC9B, TTLL10, TTLL11, TTPA, TTYH1, TUBA1A, TUBA4A, TUBB3, TULP2, TUNAR, TYRO3, UAP1L1, UBE2QL1, UBXN10, UCP2, UCP3, UNC5A, UNC5CL, UNC79, UNG, UPK1A, UPK3B, USH1G, USP44, USP49, USP9X, VAMP8, VAT1L, VAV3, VCAM1, VCL, VGLL3, VIPR2, VIT, VSIG10, VSIG10L2, VSTM2L, VSX2, VTCN1, VWA1, VWA3B, VWF, WARS1, WDR12, WDR47, WDR93, WFDC2, WFIKKN2, WIPI1, WNT11, WNT2B, WNT7A, WNT7B, WSB1, WSCD2, WT1, XKR7, YBX2, YBX3, ZAR1, ZBBX, ZBTB20, ZCCHC24, ZDHHC11B, ZFP36, ZFP42, ZFPM2, ZIC4, ZMAT4, ZMIZ1, ZMYND10, ZNF134, ZNF214, ZNF324, ZNF37A, ZNF385D, ZNF396, ZNF428, ZNF441, ZNF446, ZNF462, ZNF487, ZNF519, ZNF521, ZNF536, ZNF589, ZNF599, ZNF613, ZNF616, ZNF738, ZNF740, ZNF750, ZNF763, ZNF770, ZNF774, ZNF804A, ZNF850, ZNF860, ZNF891, ZNF93, ZSWIM5, ZSWIM6
